Paper: PMC11743106
Gene lists read by software from the paper's tables and supplementary files (Rummagene). Names were converted to human gene symbols, whatever the organism studied; row order is not kept.

Column: mmc2.xlsx-Sheet_1-Unnamed_3
Genes (111): ACO2, ATP5F1A, ATP5F1B, ATP5F1C, ATP5F1D, ATP5IF1, ATP5ME, ATP5MG, ATP5PB, ATP5PD, ATP5PF, ATP5PO, COA3, COA4, COA6, COA7, COX11, COX15, COX17, COX19, COX20, COX4I1, COX5A, COX5B, COX6A1, COX6B1, COX6C, COX7A2, COX7A2L, COX7C, COX8A, COXFA4, CS, CYB5A, CYB5B, CYB5R1, CYB5R3, CYBA, CYC1, CYCS, DMAC2, DMAC2L, FH, IDH2, IDH3A, IDH3B, IDH3G, MDH2, MT-ATP8, MT-CO1, MT-CO2, MT-CO3, MT-ND1, MT-ND4, MT-ND5, NDUFA10, NDUFA11, NDUFA12, NDUFA13, NDUFA2, NDUFA3, NDUFA5, NDUFA6, NDUFA7, NDUFA8, NDUFA9, NDUFAB1, NDUFAF1, NDUFAF2, NDUFAF3, NDUFAF4, NDUFAF5, NDUFAF7, NDUFB1, NDUFB10, NDUFB11, NDUFB3, NDUFB4, NDUFB5, NDUFB6, NDUFB7, NDUFB8, NDUFB9, NDUFS1, NDUFS2, NDUFS3, NDUFS4, NDUFS5, NDUFS6, NDUFS7, NDUFS8, NDUFV1, NDUFV2, NDUFV3, OGDH, SDHA, SDHAF2, SDHAF4, SDHB, SDHC, SDHD, SUCLA2, SUCLG1, SUCLG2, UQCC1, UQCC2, UQCR10, UQCRB, UQCRC1, UQCRC2, UQCRQ
